Gene lists read by software from the paper's tables and supplementary files (Rummagene). Names were converted to human gene symbols, whatever the organism studied; row order is not kept.

Genes (1079): A1BG, AATF, ABCA3, ABCC1, ABCC11, ABCC4, ABCD3, ABCF2, ABHD14A, ABHD15, ABHD16B, ABHD8, ABLIM1, ABTB1, ABTB3, ACOT2, ACOXL, ACSS3, ACTN1, ACTR3C, ACYP2, ADA, ADAMTS13, ADD3, ADGRL1, ADIPOR2, AGA, AHCTF1, AHDC1, AIMP1, AK6, AKAP10, AKIRIN2, AKNA, AKR1C4, ALCAM, ALKBH4, ALOX12B, ALPK1, AMIGO2, AMIGO3, ANAPC10, ANAPC13, ANGEL2, ANKMY1, ANKRD12, ANKS1A, ANP32A, ANTKMT, ANXA6, AP4M1, APBB3, APCDD1, APOBEC3G, APOBR, APPBP2, AREL1, ARHGAP4, ARHGEF1, ARIH1, ARK2C, ARL10, ARL6IP6, ARPC4, ARPC5L, ART1, ASCL5, ASH2L, ASPHD1, ASRGL1, ATF5, ATN1, ATP13A3, ATP2A2, ATP2C2, ATP5IF1, ATP5PD, ATP6V1G2, ATP7A, ATP8A1, ATRAID, ATRIP, AVPR2, B3GALT9, B3GNT8, B4GALNT3, BAALC, BCKDHA, BCL2L12, BCLAF1, BEAN1, BHLHA15, BLOC1S6, BOD1L1, BOLA1, BOLA2, BOLA2B, BOLL, BOP1, BORCS8, BRD2, BRF1, BRICD5, BTBD2, BTG1, BTN2A1, BUD23, BUD31, C14orf39, C16orf86, C19orf44, C19orf67, C1orf54, C20orf144, C3AR1, C4orf33, C5AR2, CA12, CABP4, CABP7, CACNA1A, CACTIN, CAND2, CAPN12, CAPS, CARD11, CARD9, CARS2, CASC3, CASKIN1, CASP3, CBARP, CBLN3, CBS, CBY3, CCDC157, CCDC18, CCDC27, CCDC59, CCDC61, CCDC77, CCNL1, CCNL2, CCR10, CCR7, CCT3, CD14, CD151, CD28, CD4, CD74, CDC37, CDH20, CDH23, CDHR5, CDIPT, CDK19, CDK6, CDKN2C, CDKN2D, CDYL, CEND1, CENPN, CENPO, CENPT, CEP170, CEP63, CEP85L, CERS1, CFAP73, CFLAR, CHAD, CHD3, CHEK1, CHEK2, CHPF2, CHRAC1, CHST2, CIMAP1B, CIMIP2A, CLDN15, CLDND2, CLEC1A, CLIP3, CLN3, CMC2, CNIH3, CNPPD1, COL6A3, COL8A2, COLGALT1, COMMD9, COPS5, COQ5, CORO1B, CPNE3, CPT1B, CRACDL, CREBRF, CRELD2, CREM, CRHR2, CRIP1, CRIPT, CROCC2, CRYZ, CSNK1A1, CSNK1D, CTBS, CTU2, CUL5, CXCR3, CXCR5, CYB5D1, CYP1B1, CYP20A1, CYP2A6, DAPK3, DBF4, DBN1, DCAF13, DCAF6, DCHS1, DCLRE1A, DCPS, DDX24, DDX31, DDX39A, DDX46, DEF6, DEF8, DENND4B, DENND6A, DENND6B, DERL1, DERL2, DGLUCY, DHFR, DHX8, DISP2, DLG4, DLST, DNAAF1, DNAAF2, DNAH17, DNAJB1, DNAJC3, DNASE1L2, DOCK2, DOK1, DOK7, DPAGT1, DRC10, DRC8, DSE, DUSP6, DUT, DUX4, DYNC1LI1, E2F3, EDAR, EEF1G, EEF2, EEIG1, EFHD2, EHD1, EIF3G, EIF3I, EIF4E3, ELL2, ELMO3, ELP5, EME2, EMILIN1, EML2, ENG, ENO3, ENTPD8, EOLA1, EPHA1, EPM2AIP1, EPN1, EPS8L1, ERAL1, ERCC1, ERCC6L2, EXOC3, EXOSC5, EXOSC7, F2RL3, FADS1, FAF2, FAM117A, FAM120C, FAM151A, FAM222B, FAM3A, FAM89B, FAM90A1, FANCF, FAS, FAT2, FBXL6, FBXW4, FCGR1A, FCGR2B, FCGRT, FCHO1, FCMR, FCRL3, FCRLB, FGD3, FGF22, FGFBP2, FGR, FIGNL2, FKBP6, FLNA, FNDC11, FOXP3, FOXRED1, FRS2, FSCN2, FSIP1, FSTL3, FUBP3, FUT4, FUT7, FXYD6, FYN, GAB3, GABPA, GABPB1, GADD45GIP1, GALE, GALNS, GALNT9, GANC, GARIN5A, GART, GAS2, GASK1B, GDAP1, GDI1, GET4, GFOD1, GIGYF2, GJA4, GJB3, GJB5, GJD3, GLTPD2, GLUD1, GMIP, GNA11, GNA15, GNAI2, GNG2, GOLGA6L7, GOLGA6L9, GPANK1, GPR107, GPR150, GPR152, GPR174, GPR27, GPR42, GPR78, GPS1, GPSM3, GPT, GPX4, GRAMD1B, GRAMD2A, GRIK3, GRIN1, GRIN3B, GZMH, H1-7, H2AC18, H2AC19, H2AC21, H2BC15, H3-4, HAGHL, HARBI1, HARS1, HAS1, HAS3, HBB, HBS1L, HCFC1, HENMT1, HEXD, HFE, HHEX, HIP1R, HLA-A, HLA-DPB1, HLA-DRB1, HMGN2, HNRNPA1, HNRNPC, HNRNPD, HNRNPM, HOOK2, HPCAL1, HPD, HRAS, HRNR, HSD11B2, HSD17B1, HSPA1A, HSPA1B, HSPA6, HSPB9, HSPG2, ICAM3, IER5, IFITM5, IFNAR1, IFT46, IGF2R, IGFALS, IGFLR1, IL17RC, IL17REL, IL18BP, IL23A, IL3RA, IL5RA, IMP3, INKA1, INO80C, INSM2, INTS11, INTS12, INTS6, IPO5, IRF2BPL, IRS1, ITGB4, IZUMO4, JMJD8, JPH4, JSRP1, JTB, JUND, KANK3, KAT6B, KCMF1, KCNG2, KCNK7, KCNN3, KCTD2, KDM4A, KIAA2013, KIF9, KIFC3, KLC2, KLHDC7B, KLHL14, KLHL21, KLHL6, KLLN, KREMEN1, KRI1, KRTAP16-1, KRTAP5-1, KRTAP5-2, KRTCAP2, LAMA2, LAMA5, LAMTOR4, LAT, LCAT, LDLRAD2, LEF1, LEFTY1, LEMD2, LENG9, LEPROT, LGALS1, LHPP, LIM2, LIME1, LIMS2, LINGO3, LINS1, LKAAEAR1, LMNB1, LPCAT1, LPIN1, LRATD2, LRFN4, LRPPRC, LRRC24, LRRC32, LRRC47, LRRC4B, LRRK1, LSP1, LST1, LTB4R2, LTBP2, MACROD1, MAD2L2, MAF1, MAMDC4, MAN1B1, MAN2C1, MAP3K2, MAP4K5, MAPK12, MAPK7, MAPK8IP3, MAPKAPK3, MARF1, MARVELD1, MATCAP1, MATN1, MCAM, MCFD2, MCM5, MCRIP2, MCUR1, MED13, MED17, MED25, MEMO1, METTL22, METTL25, MFAP1, MFAP4, MFSD1, MFSD11, MFSD6L, MGAT4B, MGST2, MIB2, MICA, MICAL3, MICOS10, MIDN, MIF, MIGA2, MINDY4B, MMAA, MMEL1, MMP25, MNMIP1, MOB3A, MPC2, MPDU1, MPG, MPND, MRGPRD, MRPL36, MRRF, MSC, MSH3, MSMP, MT-ATP8, MT-CO2, MT-CYB, MT-ND1, MT-ND5, MT-ND6, MTHFS, MTX1, MUTYH, MVK, MXRA8, MYH7B, MYL5, MYO1E, MYO1G, NAGK, NARF, NARS1, NBPF26, NCAPH2, NCOA1, NDUFA13, NDUFC1, NDUFS8, NECTIN2, NFYC, NIPAL1, NIT1, NKX3-1, NLRC3, NLRP1, NLRP6, NLRP7, NNAT, NOL9, NONO, NOP16, NOP2, NOP53, NOS3, NOTCH4, NOXO1, NPRL3, NR1D1, NR1D2, NR1H3, NRL, NSD1, NSUN4, NT5C, NTMT1, NTN3, NUDC, NUDT22, NUP210, NUP58, NUP62, NUSAP1, NUTM2D, OAZ3, OGT, OMD, OOEP, OPRD1, OR2A42, OR4D1, OR52W1, OR5C1, OR5K1, ORAI2, ORC4, OSCP1, OTUD7A, OTULINL, OVOL3, OXER1, OXSM, P2RX4, P2RY10, P2RY8, P4HA2, P4HTM, PAK2, PANK2, PARD3B, PARP10, PARP9, PAX5, PC, PCED1A, PCED1B, PCIF1, PCNX2, PDAP1, PDGFRL, PDHX, PDIA6, PDK1, PDK3, PDLIM4, PELI2, PELO, PET100, PEX11G, PEX14, PEX39, PFDN1, PGAM2, PGM1, PGP, PGRMC2, PHB2, PHF12, PI4KA, PIGBOS1, PIH1D1, PIK3R4, PIKFYVE, PIPOX, PKMYT1, PLCB3, PLCD1, PLEKHG2, PLEKHG3, PLEKHJ1, PLEKHO2, PLIN4, PLK3, PLOD3, PLPPR3, PLXNA4, PMFBP1, PMS1, PNMA8B, PNPLA6, PNPLA7, POC1B-GALNT4, PODXL2, POLR2J, POR, PPFIBP2, PPIL6, PPM1K, PPP1CA, PPP1R2, PPP1R7, PPP2R3B, PPP4R1, PRELID1, PRH1, PRKAG3, PRKCZ, PRKRIP1, PROB1, PROC, PRORP, PROZ, PRPF31, PRR14, PRR19, PRR7, PRRG3, PRRT1B, PRSS27, PRXL2B, PSD, PSD4, PSKH1, PSMG3, PTAFR, PTGER2, PTOV1, PTP4A1, PTPN11, PTPN23, PTRHD1, PUM2, PUS7L, PUSL1, PYCR2, PYGM, QSER1, QTGAL, RAB11FIP3, RAB13, RAB1B, RAB33B, RAB35, RAB43, RAD9A, RALGAPA2, RALGPS2, RANBP1, RANBP2, RASA4, RASA4B, RASSF1, RBBP5, RBM23, RBM7, RBPJ, RCC1L, RCCD1, RCE1, RCOR2, RDH14, RECK, RELL2, REPIN1, RERE, RGS19, RHBDF1, RHOA, RICTOR, RIMBP3C, RNF103-CHMP3, RNF138, RNF157, RNF4, ROM1, RPA3, RPL10, RPL13, RPL13A, RPS19, RPS2, RPS3, RPS4X, RPS6KA5, RPS8, RRP12, RSPH14, RSPH3, RTN4R, RUMY1, RUMY2, RUNDC1, RXFP4, RXRA, RYR1, RYR2, S1PR1, S1PR4, SACS, SAR1A, SAR1B, SARDH, SARM1, SBF1, SCAF8, SCARF2, SCO2, SCYL2, SDCCAG8, SEC14L3, SEC22C, SELENOO, SEMA6B, SETD7, SF3A3, SF3B3, SFXN1, SGMS1, SGMS2, SHISA3, SHISAL2A, SHLD2, SLC12A4, SLC16A8, SLC1A5, SLC20A2, SLC22A4, SLC25A24, SLC25A5, SLC26A1, SLC27A3, SLC27A5, SLC2A11, SLC30A1, SLC33A2, SLC35A4, SLC35A5, SLC38A1, SLC39A9, SLC41A2, SLC4A1AP, SLC68A1, SLC7A1, SLC7A4, SLC9A5, SLC9A6, SLU7, SLX1B, SMC6, SMIM10L1, SMIM32, SMIM5, SMPD2, SMPD4, SMYD5, SNAI3, SNAP47, SNAPC5, SNRNP70, SNUPN, SNX22, SOCS2, SOD2, SOX30, SOX4, SP3, SPCS3, SPDYE6, SPEN, SPI1, SPNS2, SPOUT1, SPRTN, SPSB3, SREBF2, SRPK1, SRPK3, SRRM5, SRSF3, SRSF6, SSC4D, ST20-MTHFS, STAP2, STARD10, STARD7, STAT4, STAT6, STBD1, STIP1, STK40, STT3B, STUB1, STX16, STX4, SUCLA2, SULT1B1, SUMF1, SWSAP1, SYCE1, SYNM, SYT17, TACSTD2, TAF7, TAS1R1, TAS1R3, TAS2R39, TAS2R40, TATDN1, TBC1D10B, TBC1D31, TBC1D4, TC2N, TCEA2, TCF25, TCF4, TCF7L2, TEDC1, TEN1, TENT5A, TERF2IP, TEX54, TG, THADA, THAP11, THAP3, THBD, THEM6, THEMIS, THOC6, TIMM13, TIRAP, TK1, TLE5, TMED1, TMEM121, TMEM132D, TMEM132E, TMEM150A, TMEM175, TMEM184A, TMEM205, TMEM217, TMEM230, TMEM238, TMEM80, TMEM8B, TMPO, TMPRSS6, TNFAIP3, TNFAIP8, TNFRSF8, TNIK, TNXB, TOMM5, TONSL, TP53I13, TPP2, TRAF2, TRAPPC2L, TRAPPC9, TREX1, TRIM21, TRIM27, TRIM39, TRIM44, TRIR, TRO, TRPM2, TSC22D1, TSNAXIP1, TSPAN4, TSPOAP1, TSSK3, TTC17, TUBGCP3, TUFM, TWNK, TXNL1, TXNL4B, TYROBP, TYSND1, TYW1, UBE2G2, UBE2L6, UBE2Q2, UBN1, UCHL5, UCKL1, UGDH, UGGT1, UGT2B11, UNC5A, UNC93B1, UPP1, USO1, USP17L4, USP40, UTP18, UTRN, UTS2B, UVSSA, VAMP5, VIM, VWA8, WDR24, WDR36, WDR5, WDR82, WDR86, WDR90, WFIKKN1, WHR1, WIPF3, WNT1, WRNIP1, XCR1, XKR6, XRCC3, YARS1, YDJC, YIPF6, YY1, ZAP70, ZBED11, ZBTB1, ZBTB10, ZBTB11, ZBTB17, ZBTB25, ZC3H6, ZCCHC2, ZCCHC3, ZCRB1, ZCWPW2, ZDHHC17, ZFHX2, ZFY, ZIK1, ZKSCAN2, ZNF142, ZNF2, ZNF207, ZNF232, ZNF248, ZNF250, ZNF274, ZNF296, ZNF367, ZNF37A, ZNF382, ZNF383, ZNF431, ZNF496, ZNF512, ZNF526, ZNF551, ZNF566, ZNF568, ZNF606, ZNF618, ZNF66, ZNF701, ZNF706, ZNF75A, ZNF76, ZNF804A, ZNHIT2, ZNRF1, ZNRF2, ZSCAN18, ZSWIM7, ZXDC
Column: Supplementaryfile1.xlsx-Supplementary_Table__10-Unnamed_2

Paper: PMC12957230 (part 2 of 2)
